Paper: PMC9453034
Source: Rummagene, which extracts columns of genes from supplementary tables. Genes are given as human symbols even where the study used another organism, and not in the table's order.

Column: fnmol-15-974208.nxml--Human_ortholog_rank
Caption: different levels of conservation among species or may have multiple orthologs in other animals (**Table 4**)  Human orthologs of C. elegans TFs that control neurite developmentFLI1VSX1, VSX2–PHOX2A, PHOX2BDMRT1TEAD4NR2E3FOXS1, FOXE3, FOXC1ASCL1PCGF6HMX1SALL3EBF3PITX2, PITX3, PITX1PROP1PAX6ZEB1
Genes (13): PHOX2A VSX2 LMX1B PROP1 ASCL1 PAX6 FOXG1 FLI1 NR2E3 PITX2 LHX4 PCGF3 AHR

Column: fnmol-15-974208.nxml--Disease_description
Genes (12): PCGF6 ASCL1 PAX6 PROP1 SALL3 TEAD4 EBF3 NR2E3 DMRT1 HMX1 ZEB1 FLI1
